Paper: PMC6876711 (part 1 of 4)
Gene lists read by software from the paper's tables and supplementary files (Rummagene). Names were converted to human gene symbols, whatever the organism studied; row order is not kept.

Column: EMS84316-supplement-Suppl_Table_13.csv--Unnamed_0
Caption: (Supplementary Note 3, Extended Data Fig. 8k), we identified differentially expressed markers (Fig. 4c, **Supplementary Table 13**)
Genes (228): SCGB3A1 TM4SF1 CALD1 TMEM204 LY6E PPDPF SRP14 SNCG SNX5 AQP3 NTN4 TSHZ2 ALDH1A1 DUSP5 NRN1 PRCP HIPK2 NHERF2 TMEM88 RNASE11 MARCKSL1 IL6ST CD4 STMN1 CCL21 TBX1 EMP3 SGK1 AKAP12 PDPN ACP5 RPS7 COL4A1 TGM2 MEIS2 PTGIS CLEC4M DAB2 FAM107A ASS1 ARL4D SH3BP5 TFPI2 NICOL1 LYVE1 CLU FGL2 CRHBP ATP5F1E PRSS23 SEMA3G CTSL IL1R1 RSPO3 PTPRE ID1 PODXL APP FCN2 LGMN PDLIM1 SULT1A1 LYPD2 FCGRT HIBCH PROX1 GNG11 TIMP1 KDR NRP2 FLT4 HLA-E POLR2L ACKR1 C7 LAPTM5 C1QL4 SOX17 ADIRF TIMP2 TFPI ALPL ZCCHC24 ID2 SDCBP TIMP3 UGCG SELENOP FLRT2 ARL4A CCL14 FBLN2 PLLP RPL35 NDUFA8 H3-3B CAVIN2 LTC4S F8 SRPX TCEAL9 CXCL12 CD36 SESN3 HTR2B RBP1 LAP3 TNFSF10 RAC1 EFEMP1 CXCL16 PLAAT3 MAML1 LHX6 TSC22D1 RASSF9 AIF1L HSPA1B GPX1 ST6GAL1 LRRFIP1 CAVIN1 TSPAN5 BST2 ITM2B FABP4 PLTP NPL STAB2 SLC40A1 VMO1 NUPR1 EIF4A2 PTX3 FCGR2B C1QTNF1 RELN CD14 NR2F1 AKAP19 CTSD PTGDS DAAM1 NID1 F2R RFK PLAC9 PGM5 MATN2 CFP GSTO1 ADAM15 ECM1 SERPINB1 EDN1 RAB3C LTBP4 FTL DNASE1L3 PLAC8 SOCS3 CD320 PLPP3 MT2A UQCR11 FGFR1 LDB2 EEF1D AP2S1 HS3ST1 PTGS1 LIFR AP1S2 FTH1 ICAM2 GLUL DLC1 PHACTR2 FCN3 RHOC PROCR RPS12 NTS MAF CTSB CLEC4G RARRES2 ARL15 CYP2E1 TFF3 RPS25 CTNNAL1 GYPC MS4A6A TTI2 CPE IL33 MRC1 S100A10 STAB1 HSP90B1 KLF2 SELP PPFIBP1 INMT GJA4 RAMP3 TSPAN7 BMPER HIF1A HYAL1 RAB11A COTL1 LMCD1 MMRN1 CLEC1B OIT3 CYBA TAGLN LRP1 GUK1 WNT2 THBD SEMA6A ACKR5 BCL7C PPA1 SDCBP2

Column: EMS84316-supplement-Suppl_Table_13.csv--gene
Caption: (Supplementary Note 3, Extended Data Fig. 8k), we identified differentially expressed markers (Fig. 4c, **Supplementary Table 13**)
Genes (310): SELP NUPR1 RPS14 CD4 JAM2 H3-3B GSTO1 PRCP VMO1 SERPINB1 RPL12 CTSB GJA4 CXCL12 FGFR1 CYBA PPDPF S100A10 STAB1 RPL30 RPL7A LTC4S PECAM1 RPS6 RPS2 MT2A FABP5 PPA1 RPS4X PLAC8 RPL32 RPL37 EDN1 PLAAT3 PTGS1 PTPRE CD9 MGP HIPK2 RFK CTNNAL1 LDB2 FLRT2 CD36 PLPP3 FCGRT WNT2 RPS24 RPL10A RPS21 TGM2 TMEM204 RPS15 AQP3 CALD1 UQCR11 TAGLN RPLP1 HS3ST1 LYVE1 RPL10 KDR RPL29 DLC1 RPS17 SCGB3A1 RPS27A FLT4 AP2S1 RPS18 EMP3 PTGDS CLEC4M STMN1 LTBP4 LAP3 SNX5 ADAM15 FGL2 SOX17 RARRES2 AKAP19 FTH1 RPL35 CTSD ALDH1A1 F2R RPL39 FLT1 ACKR1 HLA-B RHOC TIMP1 CLEC1B CFP PLPP1 HIBCH PGM5 RPS25 MEIS2 EIF4A2 AKAP12 SPARC RPS28 COTL1 SPARCL1 VWF RPS29 CAVIN3 TCIM RPS3 FAM167B LAPTM5 CAV1 RAB11A CLU CRIP2 HSP90B1 TSPAN5 ECM1 IL6ST EEF1D PLTP KLF2 RPL28 HTR2B C7 IFI27 NRP2 ACP5 RPL41 HLA-E TFPI F8 PLAC9 NRN1 SEMA6A RBP1 CTSL RNASE1 SEMA3G BCL7C IL33 MATN2 VWA1 MRC1 SGK1 PHACTR2 ARL15 TSC22D1 CXCL16 TCEAL9 CCL21 PTPRB PTGIS PROCR SESN3 RPS23 PODXL A2M RPL11 SNCG ZCCHC24 LGMN RPL36 RPS7 NDUFA8 SULT1A1 TSHZ2 ID2 RPL35A CPE RPS9 IL1R1 BCAM RAMP3 FTL SRGN BST2 HSPA1B ST6GAL1 HYAL1 EFEMP1 GPX1 ANXA2 CD74 ICAM2 FBLN2 MS4A6A RPL13 MMRN1 SOCS3 RPL7 MAF VIM HIF1A RPL37A CRHBP CCL14 STAB2 PROX1 LY6E APP PDLIM1 FABP4 DUSP5 AP1S2 RPL13A ID1 COL4A1 DNASE1L3 SRPX CAVIN1 ARL4A TIMP3 RPL6 GNG11 FCGR2B MARCKSL1 PPFIBP1 SDCBP LYPD2 TIMP2 LRRFIP1 FCN3 PTMA RBP7 LGALS3 POLR2L LIFR FCN2 RSPO3 ALPL ATP5F1E NTN4 DAB2 PRSS23 IGFBP7 INMT RPS19 PDPN CLDN5 FAM107A LGALS1 PTX3 RPLP0 NID1 AIF1L TBX1 GLUL TSPAN7 TFPI2 RPL34 CLEC4G CD320 CLEC14A HLA-C RAMP2 NTS CD14 BMPER NICOL1 ITM2B PLVAP GSN SELENOP RASSF9 ARL4D RPL3 NNMT OIT3 TAGLN2 NHERF2 SLC40A1 RPL24 GYPC MAML1 NR2F1 GUK1 TMSB10 NPL RPS12 CAVIN2 UGCG RPS15A RPS3A RGCC LHX6 SRP14 RPL36A EPAS1 DAAM1 TMEM88 S100A6 RPL26 TNFSF10 C1QTNF1 RPL31 ADIRF SH3BP5 TM4SF1 PALMD RAC1 ACKR5 CALM2 RAB3C ASS1 RELN LMCD1 TFF3

Column: EMS84316-supplement-Suppl_Table_8.csv--Unnamed_0
Genes (924): CD69 PDS5B YWHAQ PTPRE FUCA1 BLOC1S6 MRPL34 AK2 APMAP CHCHD2 SRM CISD2 IDH2 HDAC1 SLAMF7 IFI6 CEP57 CHD4 TMEM126A BANF1 POLA2 NDUFAB1 TRMT112 RPS23 OAT S100A11 UBL5 CDK12 LSM4 NUDT1 CD5L HMGA1 ACOT7 RUNX3 PFN1 S100A8 TXN LMNB1 TUBA1B TRABD TMPO H2AZ1 RPL4 CCDC88A PPA1 DUT LSM7 MAF1 RAC2 PSMD8 MSR1 EFR3A ZFYVE16 POMP RABGAP1L CTSC ACP1 CDCA3 ADAM9 CCDC124 GSN TUBA1C ARPP19 BTLA NONO ALDH1A1 ATP1A1 SKA2 P2RY13 FNIP2 MACROH2A1 FBXO27 TSTD1 WARS1 SNRPB2 POLR2J FRMD4B NME1 ITGB7 HNRNPR MCM3 UBE2T KDELR2 PARK7 RPL17 FEN1 HDAC3 TMED3 ERP29 GATM PPIB CD164 TUBA1A NDST3 PRMT2 RFC4 LSM3 KIF22 CEP55 NOP58 CKS2 MRPS11 HSPA9 MARCO GAPDH VDAC3 TMEM106C C6orf62 HMGB3 MRPL52 MDH1 FOXP1 LDHB VRK1 DYNC2I2 RGCC MND1 CLIC1 GPX1 OGFRL1 CYB5R3 TROAP FEZ2 SNRPA1 PPT1 CCDC122 PDCD5 MCUR1 RHEB APPL1 HNRNPUL1 GYPC TMEM14B IMPDH2 RAB11B IFI27 KIF2A LSM6 COX6C ILF2 AKR1B10 PTTG1 DNAJC15 LAGE3 TMSB10 LRRCC1 CDK4 ELOC TSPAN4 FABP5 HMGB1 MPP1 IFIT2 MAP4K1 ZNF90 DPY30 WDFY4 TMED9 CYRIB TUBB1 DNMT1 ATP6V1A LGALS2 MT-ND4 LYN DCK ATP5MC3 ACO2 AKR1B1 TIMM17B ALCAM RHOA HAUS1 SHTN1 RNPS1 NDUFAF3 STXBP2 SGO1 TPM3 ZWINT CLEC9A FLOT1 CYTIP CD52 VMO1 CETP PTMS SOD2 ITGB3BP FRMD4A DNAJC9 MRPS28 VIM CBX3 PDK4 BRI3BP UCHL3 SRSF9 VCAN SSNA1 FOLR2 LDHA ATP5F1B FLT3 ZFP36L1 NUDT12 RAD51C FKBP1B ARL6IP4 SINHCAF LSM5 ASF1B CALM1 ATP5MC1 DNTTIP1 STMN1 CCL3 CALM2 RACGAP1 NAA38 MRPS14 TIMD4 TPP1 PSMA2 HSP90AA1 LMNB2 TACC3 ANP32E CNPY2 ACTG1 SLC25A53 GAMT SPCS1 CKLF AKR7A2 DTYMK DBI PXMP2 CD84 RALY TREM2 TMEM97 XPO1 DECR1 ARPC5 CLEC10A RPS8 VAV3 CALR EXOSC8 SPC25 MCM5 TMEM109 SIVA1 UQCC3 SFT2D2 ARL4C PDIA3 PPIH CFL1 TCF7L2 TAGLN2 CENPU CBX6 RAC1 RRM2 PKM EZR COTL1 HSPA1A LY6E NUDCD2 BIRC5 PPIG YEATS4 RAN CCNB2 PCNP PHPT1 EIF4EBP1 APIP MRPL18 SERPINA11 FGR CAPG MRPL51 MGAT4A FAF1 KIFC1 PLD4 MCOLN1 TPRKB NUDT11 EEF1E1 RPL23A CENPN ATP2C1 NET1 PEBP1 PARP1 COMMD2 NASP EIF3I IGFBP7 ASB2 CPVL CAMK1 MAF STOM RPL39 BCL2A1 ILF3 RRM1 SNCA SNRPB PPIF NDUFA8 KPNA2 PLAC8 LRP1 FDFT1 SNX10 C1orf54 CLEC12A HCFC1R1 RPL5 TMA16 CORO1C TK1 TSPO SPP1 GPAT3 HNRNPA1 NUCLEOLIN RPL14 SLC38A1 MSL3 NBEAL1 MAP7D1 MIS18BP1 MRPL13 BASP1 TUFM CENPE TFDP1 TTF2 SHANK3 DENND1B BCL2L12 EMP3 LSM2 IFT74 CENPM SLIRP TXNDC17 CWC15 HIRIP3 NR1H3 HNRNPD ETHE1 HCK ELOVL5 POC1A ENO1 MRPL41 TMEM37 SDF2L1 GPR34 F3 MT-CYB KPNB1 LGMN SRSF2 TNFRSF1B FNBP1 SNRPD1 YIPF3 RPS6 YDJC ITLN1 RPS27L H2AZ2 FCGR2A SDC3 PHACTR1 CDC20 PTPN22 ATP1B1 CENPF RPSA2 CREG1 CENPW VCAM1 PSME2 MYL6 PRKDC ID2 EEF1B2 MRC1 DYNC1LI1 RUBCNL S100A9 MAZ DNAJC8 NUP62 HNMT RFC3 RPA3 DUSP23 CAMK2D GCHFR MGST3 TAP2 USP11 SELENOP NHP2 RPA2 GPR137B PPP1CA IDO1 C3 SNX6 CD59 CCL4L2 HDAC2 MLEC CD9 CASP2 PHACTR2 WSB1 HSPD1 CDK2AP2 CRIP1 PRCP DHFR SPINT2 FBL ELAVL1 NPC2 ANXA6 SUPT16H LSP1 EIF4H CTNNAL1 PMVK PSMB6 DNASE1L3 DGCR6L DEPDC1B CHD9 ATAD5 FZD3 C1QBP LACC1 ATP5PD DYNLL1 UBE2D2 MERTK ACTR3 HNRNPA1L2 CCDC167 NDUFB3 HNRNPM CARHSP1 BOLA3 CACYBP COMMD4 GPNMB SSBP1 GET3 NRP1 CDKN3 COX20 ALDOA PGAM1 EPB41L2 PRC1 RNH1 SUZ12 ARL2 SRI PTGES3 PDAP1 PIN1 HELLS HNRNPA3 IDH3A C2 PDLIM1 SPN LIMD2 VSIG4 TSPO2 SLC25A39 SLTM TYMS DDX39A YWHAH SMC4 H2AX CCT2 RPL8 HLA-DQB1 LGALS8 PDLIM7 CDKN2C TOMM40 PFDN6 FCGR2B APOC1 WWP1 MRPL23 CSRP1 MESD CCL2 TMEM59 STOML2 RBM8A GSTP1 RANBP1 PLXDC2 TCEAL4 PMF1 NDUFA6 NDUFB6 PCLAF HMMR CLTA SGO2 RPSA SIGLEC1 TMT1A CALM3 THBS1 ACAA2 MIF A2M AP2S1 ATAD2 DCLRE1C MANF HSP90B1 RBP7 ANP32B TBCB MZT2B GMFG H1-10 USP12 PCBP2 NUP50 DENR COXFA4 SLC7A8 KIF20B GTSE1 SPCS2 PRDX1 TMEM14C SRSF7 CDC25B CLSPN HERPUD1 G3BP1 COMTD1 SLC40A1 PKIB FDPS IRF8 CKS1B IL10RA PHF19 UCK2 TEX30 CANX H4C3 ZDHHC12 THOC3 ANXA2 PPP1R14B GGH DAB2 SNRPD2 NRM HP1BP3 CENPK CYBA COX6A1 CASP7 UQCC2 TPI1 ABI3 IER3 HNRNPH1 RAD21 THBD SPATS2L SLC25A5 EWSR1 HNRNPH3 FABP3 PHB1 ACTR2 UBE2C COX17 COX8A TOP2A LTC4S MPC2 RPLP0 SUB1 ATP5PF SNRPG ANAPC11 GPR183 TUBB6 COX7A2 TNFSF10 YIF1B MCM7 CAMTA1 AXL LGALS3BP EGLN3 NUSAP1 S100A12 FAM111B ME1 RAB7B PRDX4 IFT25 SPI1 TECR CSTA TUBB4B UHRF1 SERTAD3 POLE3 ALG5 HNRNPAB MMP14 TPX2 STK17A PARP11 OLR1 HMOX1 SCARB2 APOBEC3A SMIM12 CXCL12 PSMB9 EBP CENPA PRIM1 C1orf21 RHOC PSIP1 DEK GMNN SNRNP25 UQCRH LGALS1 TMEM14A OTULINL CPNE3 P4HA1 HINT2 MTDH ROGDI GCSAM CD74 CCL3L3 LILRB5 ARHGDIB PSMB8 RSRC2 PARP12 RAD51AP1 PSMC3 HMGN2 MPEG1 PTPN6 HPRT1 DCTPP1 RGS21 ENPP1 ASAP1 MRPL11 NDRG2 CLNK SUMO1 TCN2 HNRNPA2B1 CCT7 AP3D1 ATP5MF SERINC1 TRIM28 POLD2 CLTC TRAPPC1 HDAC9 BHLHE41 GGCT RPS5 PITHD1 NUF2 RBM17 IPO13 GTF3A ADISSP NAP1L1 S100A10 SLC25A51 JPT1 H3-3A LYVE1 HNRNPC UBE2V2 COX5A RPS18 CORO1A RPL39L PAK1 VAC14 CD1C ENSA C1QB HMGN1 C12orf75 TMEM50B ETV5 UBB RPS21 UBE2S S100B EMC7 SSRP1 SLBP NCOA7 ARL6IP6 SERPING1 CLIC2 TAP1 CKAP2 PSMB7 SNX3 ADSL MRPS34 CD81 RGL1 APEX1 CD1E SNRPF TMA7 SLCO2B1 SERBP1 PNN NAAA SMPDL3A PLD3 NENF BUD23 PLP2 SNX17 PSMG1 PDIA6 SBNO1 DNAJB11 RPS11 CD4 SNRPE PRNP PTMA FAM111A CD163 TCF4 HMGB2 VKORC1 CDK1 NOP56 LMNA BIN1 PSMB2 CCT5 PCNA PSMC4 DAXX EZH2 MYCBP TUBG1 CLEC5A CCT6A PSMD7 OAZ1 SET DHFR2 TUBB RBBP7 CCR1 AURKB CBX5 MTCH2 HINT1 VDAC1 APH1A MRPL57 CD99 RNF181 PPIA UQCRQ THRAP3 PRPF8 TUBA4A HLA-DPA1 PRELID1 LYST BUB3 VPS29 MKI67 CTSL NUCKS1 BATF3 RAB2A CSF2RA ALOX5AP LILRB2 RGS1 LAT2 VAMP5 ATP5MJ POLR2E SUMO3 XRCC6 POLR3K TCP1 BLVRB SUMO2 TMEM123 KHSRP GPAA1 CDC37 ERH RPL35 PA2G4 TMSB4X TIMM10 CCNA2 CST3 THOC6 RAB32 OSBPL9 HLA-DOB TMEM107 GMPS ECHS1 MYCL TMEM160 TMBIM6 TAX1BP3 POP7 SMC2 C1QC DST DDX27 PPDPF SUCNR1 TSPAN33 RAB11A UBAP2L PNMA1 CNN2 SNRPC ABCA1 HMGN3 ARL6IP1 PRMT1 MAD2L1 HLA-E PSMA5 NOL7 SLC39A3 SMARCA5 USP1 MT-CO3 PRDX2 SCIMP SMC3 CADM1 SRSF3 BID ARPC2 NDUFV2 CDT1 TUBB3 MFSD1 ANKRD11 NCAPD2 BCL7C FPR3 CLEC11A ROMO1 NME4 C12orf57 HSPE1 RAB11FIP1 XCR1 TPM4 ASPM ADAP2 RNASEH2A GINS2 MYO9A RPS29 SCD ADAM28 ACTB SLC25A52 RGS10 MT2A MZT2A POLR2K SAC3D1 FCER1A

Column: EMS84316-supplement-Suppl_Table_8.csv--gene
Genes (1010): CISD2 MRPL41 PHACTR1 RPL36 DECR1 TMEM126A PDIA6 GPR34 TCF4 NME4 NAMPT LSM6 CCDC122 SLC7A8 RPL18A CDK1 RPL27A RNASET2 RAB32 HNRNPC SNRPF EEF1B2 PNMA1 LGALS2 BATF3 ASB2 SCIMP ATAD2 DCLRE1C SNRPC NDUFA6 C1QB CCDC167 HLA-DRB1 VMO1 RPL6 LDHB TMEM123 PPP1CA RPL11 ROMO1 PPA1 NAP1L1 PRIM1 ALG5 ALDH1A1 RSRC2 GGCT NDUFAF3 MSL3 MRPL23 PPIB IMPDH2 RPL13A FNBP1 CYTIP DDX27 CCDC88A FGR NENF TMEM97 CCT7 YIF1B CFD NAAA CD99 C1QC ARPC5 NUDCD2 VRK1 KIF2A BCL2L12 APH1A CD68 PSMA2 ATP2C1 FCGRT GPAT3 SPP1 HLA-DRA EZH2 PPIA IFI27 SPCS1 ARPC2 RPL14 TAX1BP3 CKAP2 TIMP1 TPI1 RAD51C SMPDL3A FBXO27 FNIP2 TMEM107 NBEAL1 PDAP1 FAF1 YIPF3 RHEB PNN DENND1B LAT2 LSM4 IDO1 CHD4 NUCLEOLIN PPIF MYO9A NONO ILF3 ACTR3 SRSF7 GCSAM SERINC1 THBS1 PRDX1 GPR137B UQCRH SLC40A1 NUP50 CDKN2C MAP7D1 CBX6 RPL10A TAP1 SKA2 FCER1G ARL6IP6 FLOT1 FUCA1 HNRNPA1 XPO1 PRNP RPLP1 RAD21 CCR1 BUB3 TUBB6 NUP62 ANKRD11 RPL5 H3-3A KPNA2 GTF3A CDC25B PSMB9 C1orf21 ADAM9 SSBP1 UHRF1 MARCKS CCL3 TUBA1A HNRNPA3 NRM ELOC BRI3BP DEK TSPAN33 FEZ2 LST1 TMBIM6 MACROH2A1 FEN1 SMIM12 ECHS1 COX7A2 TMSB10 COMMD2 ATP6V1A CKS1B COXFA4 PSIP1 S100A9 FBL ATP1B1 IFT74 SNX3 ATAD5 PHB1 TCEAL4 SNRNP25 RHOA DPY30 ACTG1 BHLHE41 CYRIB MRPL57 HNRNPR MRPL11 MLEC RPL39 EWSR1 LSP1 HMGN2 H4C3 ATP5PD ATP5MF MRPL52 POLD2 SLC2A3 PCNP LMNA HSPD1 FCGR3A CCL2 EMC7 MRC1 VCAM1 DUSP23 TXNDC17 RGS1 LSM3 RPA2 ZNF90 PGAM1 TCP1 HMOX1 MT-ND3 LY6E MCM3 HSPA9 S100A6 SINHCAF HLA-DRB5 PITHD1 VKORC1 TFDP1 HNRNPD LDHA RACGAP1 ACTR2 PTPRC LILRB5 CKLF JPT1 PTTG1 UBE2S FAM111A PSMD7 VDAC3 VDAC1 CEP57 GSTP1 CD4 RPS7 FRMD4B CCL4 RPL18 UCHL3 RPL7A LIMD2 HAUS1 TMA7 DUT CENPW LTC4S CTSS HELLS STOM IER3 MND1 PTPN22 JAML CCT2 MT-ND2 RGS2 ACOT7 NDRG2 CCL3L3 ID2 ETHE1 SUMO1 CALR NUSAP1 ZFP36L1 DTYMK HDAC3 CENPM IFIT2 PRDX2 SLC39A3 RAC2 SNRPE HCFC1R1 RPS18 CLSPN LILRB2 RNASEH2A RPL39L CD9 EEF1E1 KIF22 NCAPD2 SFT2D2 TMEM109 BLVRB CD14 TPX2 HLA-DQA1 PTGES3 COX5A S100A4 MERTK DEPDC1B ENO1 PSMD8 P4HA1 CSTA PDS5B SLC38A1 SLAMF7 PHACTR2 MESD FOLR2 TMPO MSR1 SPINT2 CASP2 AP2S1 MGST3 NAA38 PDK4 CAMK1 P2RY13 RPS25 MTCH2 PARK7 FOXP1 VCAN NDUFA8 CD84 GGH TMA16 CTSH HNRNPH3 NRP1 GPNMB TIMD4 EBP CHD9 EGLN3 CBX3 PRKDC MANF HIRIP3 ARL6IP1 FLT3 CD69 PPT1 SELENOP GYPC IFITM3 TYMP HSP90AA1 BIRC5 TSPO GPAA1 OTULINL SNX6 MT2A DAXX PTMA SNRPD2 TIMM17B PDLIM1 TRIM28 CLEC10A ANXA6 DAB2 RPL8 CD81 MAZ PSMC3 LYN CD44 CAMK2D MAFB ELOVL5 TUFM HLA-DPA1 ARL2 ACP1 SOD2 RPS15A IFI6 RAB2A CLTA BOLA3 SLC25A5 CST3 RBP7 SMC4 CANX SPC25 MRPS14 PPDPF CFL1 PILRA LYST IFITM2 SMC3 RPS27L FDFT1 ITLN1 SMARCA5 CTSD LMNB1 SERTAD3 C1QBP TEX30 LIPA GINS2 CD48 STXBP2 CALM2 RPS27 RBBP7 CDKN3 POLR2E ABCA1 MT-CO2 TMSB4X NCOA7 SPN UBE2D2 PXMP2 SLTM XCR1 AKR1B1 CCDC124 MPC2 POP7 RPL13 APMAP MCOLN1 RPL27 LSM2 NUCKS1 MNDA THRAP3 SBNO1 MAF RNH1 ADAP2 SRM SRSF3 SLIRP LY96 CENPA OAT MPP1 SNCA PRC1 TMED9 TOMM40 CD63 YWHAQ IL10RA ANXA2 CKS2 TUBA4A KIF20B SNRPG TSTD1 RAB11FIP1 CBX5 TMEM14A APOC1 UQCRQ MRPL34 SNRPD1 PTPN6 MZT2A AP3D1 ADISSP TREM2 DYNC1LI1 MRPS11 RFC4 PPP1R14B CD52 MTDH AURKB CREG1 PCBP2 CALHM6 FZD3 FAM111B RPS3 SNRPB HERPUD1 LYVE1 DST TMEM160 CXCL12 RAB11B ACAA2 BID RPL3 VAC14 RPSA VAMP5 TMEM59 BIN1 RPS5 CTSC YWHAH GCHFR APIP C12orf75 ALCAM HNRNPM H2AZ2 ATP5MC1 SSRP1 STK17A MIS18BP1 GMFG CASP7 DHFR RAB11A NHP2 HLA-DMA POMP HINT1 PCNA COMMD4 WWP1 RPL4 ITGB7 C2 HLA-DOB PLAC8 RPS24 FGL2 NOP56 PSME2 PDIA3 GSN RPL35A CPNE3 C12orf57 ATP5F1B RPS8 RGS10 HDAC1 TIMM10 CETP ARPP19 FABP5 PDCD5 IFT25 CD1E LSM7 NR1H3 ELAVL1 PFDN6 FCGR2A RBM17 RPS29 ACO2 TACC3 CD59 ERH RPS2 PRMT2 HINT2 DNASE1L3 RPL36A TUBB4B RAC1 LACC1 RPLP2 SSNA1 DYNLL1 DGCR6L ABI3 PHPT1 RPS15 BCL7C TNFRSF1B CAMTA1 RPL10 MDH1 HLA-E TSPAN4 ZFYVE16 DBI FCN1 YDJC CTSL MT-CO3 FPR3 THOC3 H2AX RPL31 MYCL RUNX3 ILF2 MPEG1 RPL35 PRDX4 CTNNAL1 TRAPPC1 MARCO TNFSF10 SPCS2 TK1 SIGLEC1 POLR3K C1orf54 POLE3 MYL6 EMP3 TROAP SNX17 SRI RPL41 RNPS1 RANBP1 RPS11 ASAH1 APEX1 CFP ERP29 DNAJC8 ARL6IP4 CLEC9A OSBPL9 SUMO3 CORO1C PHF19 FCGR2B SRSF2 MT-ND1 NUF2 USP1 MZT2B UBE2T ALOX5AP SUB1 UBE2C CALM3 THOC6 TUBA1C PMF1 TMEM106C PAK1 NDUFV2 PSMG1 HSPA1A CLIC1 SH3BGRL3 DDX39A RPS26 A2M S100A8 RPL17 RPL28 MAP4K1 HMGA1 FCER1A GAPDH BLOC1S6 CDK2AP2 TMT1A RUBCNL CENPF SLBP HMGB1 RRM1 UCK2 TUBA1B SRGN HNRNPAB ATP5MC3 RPLP0 MCM7 TMEM50B HMGB3 NOL7 HNRNPH1 PTPRE MIF ADSL H2AZ1 HLA-DQB1 EXOSC8 UQCC3 RHOC SPI1 PPIH PSMC4 PMVK POLA2 UQCC2 VAV3 PCLAF COX20 C1QA CSRP1 RPS28 CSF1R GET3 CCNB2 HCK H1-10 PSMB2 TCN2 FTL CLNK MKI67 PKIB ITGB3BP EZR APOBEC3A STOML2 CLEC5A AK2 CYB5R3 TCF7L2 PKM MS4A7 ETV5 HNRNPA1L2 TXN PIN1 ANAPC11 SHTN1 BTLA CADM1 CNPY2 RPS17 NET1 MFSD1 RGL1 HPRT1 HSPE1 PSMB6 COX8A LGALS1 ASPM TPP1 CPVL SUCNR1 S100A10 CDCA3 CARD16 PEBP1 CRIP1 CDT1 CENPN CHCHD2 RPS23 RAN RPS16 NDUFB3 EEF1A1 TPM4 NASP C3 ME1 ATP5PF CDK4 IGFBP7 KPNB1 IDH2 HNMT IDH3A PTMS LGMN HNRNPA2B1 COX17 VSIG4 HMGB2 DNAJC9 LRRCC1 EIF4EBP1 TECR SERPINA1 SIVA1 XRCC6 ASAP1 RPL37A AXL EIF4H SLCO2B1 RPS19 VIM RBM8A MRPL13 EPB41L2 MT-CYB CDC20 RPL37 TAP2 TPRKB TUBG1 CORO1A GMPS SET COMTD1 HLA-DMB SNRPA1 RPL23A PRCP TTF2 RGCC PRPF8 ALDOA GPR183 S100B HMMR ACTB SCARB2 RPL15 EFR3A NDUFAB1 DCTPP1 KIFC1 RPS14 RPS6 G3BP1 WDFY4 SGO2 UBE2V2 B2M HMGN3 ANP32B SUPT16H MGAT4A UBAP2L CD1C HDAC9 PSAP MT-ND4 PLP2 NME1 CLIC2 GLUL BUD23 LGALS8 POC1A ENPP1 CD164 YEATS4 CLTC RFC3 TPM3 RALY CSF2RA RPL19 PARP1 CLEC11A NDST3 TMED3 ENSA CD163 AIF1 RPL34 SNX10 ZDHHC12 AKR7A2 SERBP1 PFN1 NOP58 PLD4 HLA-DPB1 COX6C CACYBP NDUFB6 TMEM37 OLR1 MYCBP HSP90B1 APPL1 HDAC2 LYZ CDC37 OGFRL1 LMNB2 PRELID1 TUBB ARL4C SUZ12 RPL32 BASP1 MS4A4A DENR CD5L ATP1A1 COX6A1 RPA3 CD37 MCM5 C6orf62 CCT6A NPC2 GAMT APOE RPL26 ADAM28 TMEM14B PDLIM7 MT-ATP6 MRPS28 DCK CTSB GATM COTL1 FKBP1B CD74 STMN1 PRMT1 RAB7B SGO1 ITM2B S100A11 DNAJB11 SLC25A39 SAC3D1 UBB CENPK KHSRP LSM5 SCD RPS21 DNAJC15 TRMT112 CCT5 GPX1 MAD2L1 TBCB SPATS2L RABGAP1L CALM1 DNTTIP1 KDELR2 MRPS34 CARHSP1 CENPE MMP14 CYBA SERPING1 TOP2A CNN2 SUMO2 MRPL51 ANP32E POLR2K PSMB8 FRMD4A MS4A6A PSMA5 DYNC2I2 TYMS OAZ1 ATP5MJ HNRNPUL1 TAGLN2 DNMT1 POLR2J HMGN1 ASF1B FABP3 PA2G4 TRABD SDC3 ARHGDIB SRSF9 SMC2 RNF181 GTSE1 LGALS3BP PSMB7 RAD51AP1 PLXDC2 ZWINT TMEM14C WSB1 UBL5 PPIG PLD3 ROGDI CEP55 SDF2L1 EIF3I BANF1 RRM2 NUDT1 VPS29 CCNA2 CCL4L2 HP1BP3 CWC15 LAGE3 IRF8 RPL29 MCUR1 WARS1 CAPG SAT1 FDPS GMNN MRPL18 BCL2A1 S100A12 CENPU

Column: EMS84316-supplement-Suppl_Table_7.csv--Unnamed_0
Genes (221): HLA-A PDIA6 RGS1 BTLA LAPTM5 RPS14 MANF RRBP1 RPSA RPL3 AQP3 RPL41 HLA-B PDK1 IDH2 ERLEC1 EEF1A1 RABAC1 HLA-DRA RPL18 RPL37A TMSB4X FCER2 RPL36 RPL24 DDOST CRELD2 P4HB RPL15 NOP53 LMAN1 CLPTM1L TIMP1 DNAJC11 RPS2 RPL11 PHPT1 RPL39 PSMD14 SLC44A1 RPS29 RPS27A MYDGF DNAJC1 RPL34 HM13 CCPG1 ARSA SPCS3 RPS3A TENT5C LMAN2 HDLBP IGL RPL12 KRTCAP2 RPL8 RPS21 LTB MT-CYB CXCR4 COMMD6 TXNDC11 PDIA4 RPL9 SPAG4 RPL7 COTL1 RPL5 RPL35A HSPA5 RPL14 EAF2 SRPRB RPL4 CALM2 MS4A1 DUSP5 OAZ1 TNFRSF17 EEF1D RPL37 RPS12 RPL13 RPS20 RPS15A ATOX1 PPIB H3-3A RPL10A RPL6 RPS19 SEC61G RPL23A CISD2 NGFR PABPC4 TOMM7 SLAMF7 CHID1 RPL19 RPS25 NPM1 RPL27 RPS27 TMED9 SEC61B RPS4X CD37 RPS17 RPL13A SOCS3 DNAJC3 HLA-DPA1 OSTC MEI1 RPS9 TCL1A RPL28 SELENOK RPL22 CD79B RPLP2 HLA-DPB1 HLA-DRB5 RPS11 KDELR2 RPS5 SPCS1 RPL7A RPL32 SPCS2 SIL1 RPS18 RPS23 RPL23 RPL30 MT-ND1 RPS24 CD63 TMEM205 HLA-DRB1 RPS7 LMNA DNAJB9 RPL38 KLF13 TMSB10 RPS15 RPN1 RPS16 RPLP1 CHPF CD74 ANKRD28 HLA-DQA1 SPATS2 SDC1 FKBP14 RPS10 ARF4 UBE2J1 RPL31 PTMA RPS28 TMED10 UFM1 RPL35 RPS6 NACA RPL21 TMEM59 PFDN5 DSTN MT-CO1 RPS13 NANS TMEM258 TRAM1 RPL18A GAS6 GMPPB BTG1 JSRP1 PFN1 TXNDC15 RPL27A KDELR1 PIM2 RPS3 ACTB TMEM208 UBA52 SELENOS CALR FAU CD52 RPL29 MT-ND4 RPL10 SELENOM JUN CREB3L2 RPS26 HERPUD1 HLA-DQB1 MT-CO3 SEC14L1 LIMD2 B2M CD59 DERL1 CD79A RPS8 SEL1L RPN2 RPL26 FTH1 DNAJB11 RACK1 EEF1B2

Column: EMS84316-supplement-Suppl_Table_7.csv--gene
Genes (233): SSR3 XBP1 DNAJB9 RPL26 COTL1 TMEM59 TMEM258 EEF1A1 RPS17 PFDN5 RPS19 TXNDC15 HLA-B UFM1 CXCR4 RGS1 HLA-DQB1 MZB1 DUSP5 RPL37A RPS15A RPS2 RPL18 RPS5 OAZ1 PDIA4 GMPPB DDOST RACK1 TMED10 SLC44A1 PDIA6 KDELR2 RPS13 PIM2 P4HB RPL8 NANS RPL18A EEF1B2 SPATS2 SPCS1 DNAJC1 SEC61G RPL7 RPL21 RPL27A CHID1 DSTN RPL11 SIL1 HM13 JCHAIN NACA RPS15 SDC1 PHPT1 RPL37 H3-3A SDF2L1 RPL36 RPS11 HSPA5 RPS21 SEL1L TRAM1 LMAN1 CRELD2 RPL34 RPL24 ARF4 FAU HLA-DPB1 NOP53 HLA-DRA CD38 RPL30 CD27 PRDX4 RPS23 SELENOM RPS29 HLA-A RPS3A RPL29 DERL3 LAPTM5 JSRP1 RPL27 DNAJC3 RPS7 RPSA TIMP1 RPS12 RPL10A RPL6 RPS28 RPS24 SLAMF7 RPS9 DNAJB11 ARSA SPCS2 PFN1 HLA-DPA1 GAS6 DERL1 RPL38 RPL39 RPS6 ERLEC1 HLA-DRB5 JUN CD79B SEC11C RPL12 SRPRB RPL35A RPL35 RPL13 MT-ND4 KRTCAP2 HLA-DRB1 RPL10 CALR B2M TOMM7 RPS20 RPL32 RPS14 MT-CO3 AQP3 RPL7A RPL9 MT-CYB RPS8 BTG1 ANKRD28 CD79A RPL4 RPL3 CCPG1 RPS4X SPCS3 COMMD6 LTB RPS16 LIMD2 EAF2 RPS27A HSP90B1 SPAG4 NUCB2 CD74 RPN1 RRBP1 TMEM208 TMSB10 FKBP2 RPL13A CALM2 HDLBP UBA52 RPS25 RPL5 IDH2 TMSB4X SEC14L1 RPS27 LMAN2 CD59 RABAC1 PPIB CD63 UBE2J1 RPL31 CISD2 PDK1 FKBP11 PABPC4 MYDGF MEI1 ITM2C SEC61B KDELR1 RPS3 RPN2 IGL HLA-DQA1 TMEM205 LMNA RPL23 ATOX1 RPL22 TMED9 MS4A1 SOCS3 OSTC RPL14 CD52 RPLP2 SSR4 ACTB KLF13 RPL19 MT-ND1 MT-CO1 RPS26 CD37 TXNDC11 RPS18 RPL23A NPM1 RPS10 CLPTM1L TCL1A TENT5C SELENOS HERPUD1 EEF1D TNFRSF17 FCER2 RPLP1 CREB3L2 SELENOK MANF RPL28 LGALS1 RPL41 CHPF FTH1 PTMA RPL15

Column: EMS84316-supplement-Suppl_Table_9.xlsx-Gene_per_Signature-Signature_A
Genes (61): BHLHE41 GAL3ST4 PLXDC2 CISD3 NUDT14 OLR1 CST6 CDK6 TNFSF12 TREM2 LRMDA TMCO1 C3 VWF FCGBP VASH1 RCBTB2 TIPE2 CLEC5A FBXL15 SPARCL1 BCAT1 MGAT4A DEFB1 NEK6 HTRA1 STAB1 CLDN1 TLR7 MILR1 DONSON ANKRD22 DSE ASCL2 MMP14 B3GAT3 IFI27L2 LMO2 APOC2 OLFML3 SDSL SORL1 FMNL3 SNCA CCR2 SERTAD1 PIGS FN1 PLEK2 FCGR1A TM6SF1 CLEC11A ARHGAP24 STK38L HAMP PDXK SPP1 TMEM107 LTC4S MEF2A FABP4

Column: EMS84316-supplement-Suppl_Table_9.xlsx-Gene_per_Signature-Signature_B
Genes (662): RPL9 LAPTM4A EIF3G PGLS ARL6IP5 ZNF385A FCGR2A HIGD2A MEF2C CYTIP EIF4G2 YBX1 CD47 RPL36A OAZ2 FCN1 SAMD9L PARK7 PEBP1 LAMTOR5 RSL24D1 GSTP1 MTMR14 PGAM1 NDUFA10 RPS29 IL1B LRPAP1 CD86 CKS2 DDX21 EIF4E2 TAX1BP1 SKAP2 HMGB2 CSRNP1 SH3BGRL3 EIF3A GPSM3 EIF1AX NR4A1 MYL6 KLF4 POU2F2 TASL FAM53C TMBIM4 GCA ALOX5 LPXN PILRA ANKRD44 RTF2 EIF3L PLD4 MYO1F RPL27A RPL5 GRB2 ALOX5AP DNAJA1 PET100 RPL36AL LIMD2 RPL3 SARAF IFITM2 CAST TSC22D3 CD48 TMEM14C ARL6IP4 C19orf53 HSPA5 AREG LAMTOR4 RPL37 EEF1D S100A11 CD52 RPL36 NDUFB10 TRAPPC1 CSTA EIF3H OCIAD1 NFE2L2 TMEM258 SLC25A6 PTPRC SLC2A3 BAZ1A DNAJC7 RPL7A TMEM256 MRFAP1 NCF2 VASP NCF1 CARD16 PTPN6 IL13RA1 RPL28 YPEL5 CXCR4 REEP5 LY6E TUBB PHPT1 KIF5B HNRNPA1 H1-10 AIF1 RBM8A RPL30 RPL32 RPL24 SERPINA1 CCDC85B SAMHD1 REL RPL37A SSR2 RPL18 ERGIC3 FBL FYB1 GLRX ARPC1A EDF1 M6PR COX7A2L ROCK1 HSD17B11 RBM39 VMA21 RPS20 CFL1 ARL4A SNRPE YBX3 CLEC12A HEXA LSM7 TADA3 RPLP2 CHCHD10 N4BP2L2 TCOF1 POLE4 DNAJB6 CD1C TLN1 CEBPD FCER1A UBE2D3 RPS4X ADISSP PLSCR1 RPS24 NDUFB5 TMEM176B CAPG SLC16A3 RPS18 HLA-B LAMTOR2 NIPBL TXNIP STX11 SNRPF PQBP1 PLIN2 H3-3B COPS9 ALDH2 RGS2 STING1 PRELID1 RACK1 SPCS3 BID UBE2E1 RPS15 HLA-C SCAF11 GNAS CNN2 ACAA1 CCNI RPL22 IFI30 EIF2S3 STMP1 CSK HADHA RPL39 NAGK RPS4Y1 RPS26 RPL13 PLP2 ATP5ME S100A6 ITGB2 S100A10 HCK RPL8 EIF5B NAP1L1 JAML GMFG GAPT KMT2E SEC13 MAPKAPK3 CKLF LSP1 SSR3 ATF3 COTL1 CST3 NACA RPL26 ZFP36L2 HNRNPF GUK1 SLC3A2 ABRACL EIF3K CALHM6 TMA7 VPS35 CCT3 BCLAF1 GIMAP7 OLA1 TNFRSF1A ZFP36 FXYD5 ATP6AP2 CLEC2B NDUFC2 ETHE1 POMP DAD1 HSP90AB1 UBXN4 SOX4 EIF1B TPT1 LIMS1 GPAT3 EEF1E1 EIF2A LUC7L3 PPDPF SIGIRR TMEM219 HLA-DRB1 RBM3 WIPF1 ERP44 DUSP2 EEF1B2 EIF3M SOCS3 DGUOK RNPS1 SNX2 HSPE1 RPS10 AP1S2 ZYX TMEM167A IFITM3 RPS14 TGIF1 VAMP8 RPL11 MCUB PLBD1 IER3 DDX5 TAGAP SEC11A CALM2 RPS11 MGST3 SDS ARF4 CAPZA2 PRPF40A BTG2 ATP6V0E1 CCNH CYBA ANXA6 PRMT9 RGS19 HNRNPA2B1 PSMD4 CCDC12 HSP90AA1 LACTB OAZ1 LAT2 LRRFIP1 KLHDC3 COX8A TPI1 TMEM176A RPL19 H3-3A CHMP4B GLIPR2 RPL18A FLNA CASP4 CD83 LTB RPL10 MIF4GD UQCRH ENO1 RPS25 HLA-DPA1 ATP6V1G1 PPIG MRPL23 PNISR VSIR EIF3E COMMD6 DYNLT1 RAD23A RPL21 TNFSF13B RNASE6 ANXA1 HCLS1 LSM3 RAB1A COX6B1 RILPL2 BRI3 ATRX SF3B1 NAA10 RPL15 SNX3 JCHAIN PTGES3 TMSB4X LAP3 F13A1 SLC25A5 SF3B5 PDIA6 MZT2B DOK2 ATP5F1D MYD88 ARF5 BZW1 LYZ IGBP1 PSMC5 TKT PPP1R15A PPP1R10 RPL6 ATP5MF S100A4 SRSF5 ARPC1B UBE2B MTHFD2 LGALS9 HCST HBEGF HLA-DRB5 CX3CR1 FUS SERF2 MGAT1 RPS8 GSTO1 MRPL33 EVI2A BST2 RPL31 CIB1 ARPC4 RPL38 SYK BTG1 LST1 RPS5 PHACTR1 PEA15 ZFAND5 HNRNPK ARF6 PSME1 MORF4L1 HLA-DQA2 CACNA2D3 DOCK8 CAPZB RPL7 UBA52 PTMS SNU13 WAS COX4I1 MANF CORO1B EEF2 RPL14 OGFRL1 HSPA9 OST4 ELOB SEC61G NFKBID ACTB LCP1 IFNGR1 ICAM3 PLEKHO1 ACTG1 SELENOK CAP1 RPL35 LYSMD2 SEPTIN6 RAB7A IFI16 INSIG1 KCNK6 KLF3 ATRAID SMDT1 CSF2RA TRAF3IP3 RNASET2 IRF1 MNDA ATP5F1E BCL2A1 LAIR1 EZR RPS9 POLR2J ROMO1 RAC2 RPS17 ATP1B3 HMGN1 APRT CLTA STK4 ZNF331 FABP5 PTRHD1 CLEC4A RPS12 RPL4 GRN CNPY3 MGST2 HSBP1 SNRPD2 FAM133B DUSP1 NDUFB1 ATP5MJ SEPTIN9 RPLP1 TUBA1A TRA2B CALR CCT7 CD300A AOAH IL2RG NUP214 PPA1 SELENOT CAMK1 SSB PTPN18 KRCC1 UQCR11 SPN RPS2 LGALS1 PDIA3 MRPL18 RPL27 SUPT4H1 BRK1 UBXN1 SON ACP5 SRA1 RPL29 STX7 RPL23A RPS19 EMP3 FAU SPI1 RBCK1 OXA1L RPS3A LGALS2 PTPN2 AKAP9 RPL23 TRIR POLR2J3 FCGR2B TBXAS1 IFNGR2 SPCS2 ISCU CDKN1A PLAUR EVI2B SLC31A2 RPS21 TMSB10 CHD1 LPAR6 PLAAT4 RAB5IF RPS27 EIF3F ACTR2 NOP10 RPL17 RPS3 HNRNPA3 CHCHD5 CLIC1 HLA-F LAPTM5 RPS28 RPL13A SH3KBP1 FBP1 TOMM7 GADD45B LILRB4 SCPEP1 HLA-DMB RHOC CASP1 C11orf58 FOSB GLA PFN1 RPS27L BBLN TAOK3 TOMM20 CD37 CDKN1B SERPINB1 CORO1A PCM1 CD53 RPSA BTF3 RPL35A EIF1 EIF4A3 VAMP2 HEXB RPS7 ATF4 SFT2D1 ANXA2 PNRC1 RGS10 DDX46 PCBP2 CMTM3 XRCC5 PAK2 ITGA4 GAPDH CHMP1B DRAP1 ARPC2 JUNB ANXA5 CD1D UBC MED28 PYCARD MOB1A LTA4H ATP5MC2 HLA-DRA PABPC1 EEF1A1 PTPRE COX7C EIF4A2 EPSTI1 RPS15A HACD4 FMNL1 YWHAZ CPVL SERP1 SYAP1 ST13 LSM2 RNF130 RPS16 EIF3D PDCL3 TSPO MSN RPL10A DDIT4 NOP53 SOD1 NUDT3 PFDN5 HLA-A SCAMP2 BCAP31 LGALS3 POLR1D RPS23 TIMP1 ARPC5 DEF6 RPS13 JMJD1C ANKRD12 GNAI2 CAT SHKBP1 TSC22D4 DNAJC4 RPL41 EID1 LSM6 RTN4 RPLP0 ATP5MG RPS6 LARP7 TMEM165 ALDOA PID1

Column: EMS84316-supplement-Suppl_Table_9.xlsx-Gene_per_Signature-Signature_C
Genes (330): RAB32 NPL CD5L ABCA1 GLUL VAMP5 SPATS2L OTUD1 CD36 B2M MT2A QKI CYRIA MT-ATP6 PURB SHOC2 CSF1R TMBIM6 IRF2BP2 HES1 STAT1 ZFYVE16 GPR65 ADAR KLF6 CLTC MT-ND4L TPP1 MARCO CFD COMT MCOLN1 ZFP36L1 RGL1 ITM2B SGK1 TCF4 GPR34 CR1 LAMP1 IFI44L ME1 RHOB MMP19 NFKBIA NDFIP1 TGFBI CTSB MRC1 PTP4A1 CD59 ADA2 TSPAN4 SDC3 ATP2B1 ETNK1 MT1X CTSC DDAH2 RNF13 SERPINB6 CCR1 FNIP2 ATXN1 WWP1 TMEM59 MERTK PSAP MFSD1 PLTP SCARB2 TIPARP FCGR3A APOE EPB41L2 C1orf54 MS4A7 IFI6 P2RY13 UGCG CD164 SEC62 PLAC8 ATOX1 CCL3L3 MT-CO2 PIM1 APOC1 AFF4 HNMT ICAM1 FCER1G ETS2 PLEK SMIM30 RNF149 SNX9 ID2 FCGRT CXCL16 PRCP ADM IFI27 ADAP2 VEGFA STAT3 HSPA1A RPN2 CD68 PTGER2 ALDH1A1 HMOX1 MS4A6A METRNL VMP1 EPAS1 GPX1 CANX SNX6 JUN HECA CD302 CCNL1 IQGAP1 ATP1B1 PDE4DIP BLVRB DST CFP HSPA1B HSP90B1 ZEB2 SIAH2 FPR3 DAB2 TFEC SKIL FEZ2 RAB10 CCL3 PRKAR1A HAVCR2 EGR3 SAT1 DDX3X PIK3AP1 MT-ND5 NABP1 FUCA1 ETF1 PRNP LILRB5 NINJ1 SMPDL3A VCAM1 CITED2 MPP1 SNX5 IL10RA LCP2 GPNMB APLP2 SCD ARRDC3 ARL4C MT-CO1 BASP1 ALB HNRNPU GNA13 NCOA4 NR1H3 CEBPB SIRPA LY96 NENF SLCO2B1 CCL4 RAP2B PLD3 VSIG4 CPEB4 CD81 TLNRD1 RBM47 STOM MT-ND2 SLC40A1 FILIP1L NDST3 VMO1 RGS1 SIGLEC1 JAK1 CXCL3 FTL IFRD1 CALM3 IGSF6 CD84 CFLAR PTPN1 MTSS1 FOS AXL MPEG1 ARAP2 RND3 TTYH3 TCF7L2 HCAR3 C2 LGALS3BP CD163 CXCL2 C1QC PRDX1 CXCL12 NCEH1 PDK4 CMTM6 WSB1 B4GALT5 AAK1 HSPB1 CTSD NFKBIZ BLVRA TGOLN2 TLE4 GATM CYBB ANKRD36C SUCNR1 NR4A2 HIF1A CLK1 TIMP2 MT-CYB PYGL C1QB TMEM37 SDCBP PARP14 FRMD4B CDC50A C3AR1 NPC2 CISD2 MARCKS PTPRJ CETP ARID5B SRGN SERINC1 LYVE1 GCH1 LMNA DPP7 MT-ND1 SAMSN1 RNASE1 HLA-E ASAH1 CREG1 SERPING1 KCNMA1 GIMAP4 BCL6 FGL2 TYROBP SLC7A8 RAB20 MAT2A TIMD4 MS4A4A TMT1A PLA2G7 LIPA CD4 A2M GPR137B CTSL C6orf62 CD14 MAFB AZIN1 ANKH CCL4L2 KLF2 LGALS8 GNS SLC7A7 CTSA ARL6IP1 CD63 CTSZ FOLR2 SNX10 NBN TMEM123 MSR1 TNFSF10 CCL2 CTSS GASK1B MT-ND4 NRP1 CEMIP2 SFT2D2 AKR1B1 SQSTM1 KCTD12 LAMP2 IL1RAP BNIP3L ETV5 MT-CO3 NRP2 MT-ND3 TNFAIP3 SASH1 PFKFB3 IL18 MAF CCL8 C1QA SELENOP SMS LGMN
